Paper: PMC12870445
Gene lists read by software from the paper's tables and supplementary files (Rummagene). Names were converted to human gene symbols, whatever the organism studied; row order is not kept.

Column: 12884_2025_Article_8212.nxml-Table_2-Gene
Genes (6): F5, F7, MMACHC, STXBP2, THPO, TUBB1

Column: 12884_2025_Article_8212.nxml-Table_3-Pathogenicity
Genes (6): GATA1, JAK2, KLKB1, KNG1, OCA2, SPI1

Column: 12884_2025_Article_8212.nxml-Table_3-Including_VTE_related_genes
Genes (6): C4A, ENG, GATA1, PRSS1, SPI1, STXBP2
